Paper: PMC11436519
Gene lists read by software from the paper's tables and supplementary files (Rummagene). Names were converted to human gene symbols, whatever the organism studied; row order is not kept.

Column: 12672_2024_Article_1369.nxml-Table_4-Gene_marker
Genes (46): SPI1, XCL1, STAT3, CD68, BCL6, HLA-G, CD86, ARG1, IL23R, IL2RA, CD19, CTLA4, ROS1, CD1C, TGFBR2, IRF4, CD8B, ITGAM, GATA3, MPO, STAT6, TBX21, FUT4, CCR8, MS4A1, NOS2, IL12RB2, AHR, THBD, CXCR5, CD38, IL27RA, CD80, MRC1, PDCD1, OCA2, IL21R, CD14, CD7, CCR10, FOXP3, FCGR3A, CCR3, CD8A, ICOS, KIR3DL1
